Source: Rummagene, which extracts columns of genes from supplementary tables. Genes are given as human symbols even where the study used another organism, and not in the table's order.

Genes (17): KDM1A YAP1 DHRS9 CYP19A1 LHB SRA1 PHB2 XPO1 CBFB CYP17A1 UGT2B11 HDAC6 HSD17B2 DAB2 PRKCZ GNAI3 FKBP4
Column: 41598_2025_97163_MOESM1_ESM.xlsx-pathways-Unnamed_2

Genes (20): CD24 COMT H2AZ2 HSD17B11 SIRT1 KDM1A MAPK1 HSD3B1 TADA3 HSD17B14 ESR1 CDK7 ARID5A POMC CARM1 PPARGC1A ZNF366 PRKCZ PARP1 PARK7
Column: 41598_2025_97163_MOESM1_ESM.xlsx-pathways-Unnamed_3

Genes (21): ARPC1B MAPK3 POLR2J KRAS AKR1C4 KDM4C SFR1 HSD3B2 CYP1A1 CARM1 DDX17 SRD5A3 AXIN1 SPP1 PHB2 DAB2 HSD17B1 HEYL SRARP CNOT1 GNB5
Column: 41598_2025_97163_MOESM1_ESM.xlsx-pathways-Unnamed_4

Genes (21): ADM SRD5A1 OCSTAMP GNB1 KAT5 DDX5 GPAM PDPK1 PARP1 CREBBP HSD17B3 CYP1A2 KANK2 DDX17 CYP19A1 CITED2 FOXP1 WBP2 HSD17B2 PKN1 AKT2
Column: 41598_2025_97163_MOESM1_ESM.xlsx-pathways-Unnamed_5

Genes (22): HSP90AA1 SRARP AREG HRAS H2BC11 CYP1B1 STRN3 SLC34A2 HSD17B11 EGLN2 HDAC1 PPARGC1A CGA FOXA1 POLR2B WNT4 CRHBP CYP3A4 AKR1B15 EP300 RUNX1 HSD17B6
Column: 41598_2025_97163_MOESM1_ESM.xlsx-pathways-Unnamed_6

Genes (21): ESR1 H3-3B DNAAF4 XPO1 MED1 CBFB RDH8 SIRT1 CCND1 CYP17A1 AKR1B15 SRD5A1 NRAS KCTD6 CYP3A7 PADI2 PARK7 AR ISL1 NODAL ARID5A
Column: 41598_2025_97163_MOESM1_ESM.xlsx-pathways-Unnamed_7

Genes (18): CST11 WBP2 CYP17A1 NCOA2 CYP19A1 PHB2 MMP2 HEYL SRD5A1 CNOT2 SMC1A PAK1 CDKN1B CYP2C8 HSD17B12 SFR1 ZBTB7A ZNF366
Column: 41598_2025_97163_MOESM1_ESM.xlsx-pathways-Unnamed_8

Genes (17): FOXP1 ESR1 CYP2C9 MED1 SRF PPARGC1B TNRC6C KLK3 CTNNB1 TPH2 KCTD6 PHB1 PELP1 SRD5A2 BRCA1 HSD17B12 HSD17B11
Column: 41598_2025_97163_MOESM1_ESM.xlsx-pathways-Unnamed_9

Genes (18): ESR1 HSD3B1 TIPARP SFRP1 H2BC1 HDAC1 PARP1 SRD5A3 HSP90AA1 HSD17B14 CYP2D6 MAPK1 DAB2 HBEGF LBH MDM2 SKP2 ABCC2
Column: 41598_2025_97163_MOESM1_ESM.xlsx-pathways-Unnamed_10

Genes (18): CNOT1 SERPINB9 HSD3B1 TP63 DAXX MMP9 CYP3A4 H2BC5 HSD3B2 PGR OCSTAMP SMARCA4 PRMT2 AKT3 SRARP PAGR1 HSD17B7 HSD17B6
Column: 41598_2025_97163_MOESM1_ESM.xlsx-pathways-Unnamed_11

Genes (18): H4C8 NCOA1 COMT DNAAF4 CYP3A5 BCAS3 KMT2D CREB1 TCF21 ARRB2 STAR SRD5A2 FOXH1 HSD3B2 DDX5 MAPK3 UFL1 SCARB1
Column: 41598_2025_97163_MOESM1_ESM.xlsx-pathways-Unnamed_12

Genes (15): CNOT9 WBP2 HSD17B3 CYP19A1 H3-3A TNRC6A FOXO3 RARA CRH DHRS11 FOXH1 DDX5 AKT2 EP300 NODAL
Column: 41598_2025_97163_MOESM1_ESM.xlsx-pathways-Unnamed_13

Genes (15): ZBTB7A ESR1 H2AZ1 TIPARP DEFA1 CYP7B1 SFRP1 PIK3R2 KANK2 CRHBP HSD17B8 EREG FHL2 PIAS2 HSD17B4
Column: 41598_2025_97163_MOESM1_ESM.xlsx-pathways-Unnamed_14

Genes (13): PHB1 KLK2 NCOR1 AGO1 DEFA3 FKBP4 HSD17B11 CTNNA1 ELK1 STRN3 HSD3B1 CAV2 TRIM24
Column: 41598_2025_97163_MOESM1_ESM.xlsx-pathways-Unnamed_15

Genes (12): FOXA1 EGF AR SIRT1 HSP90AB1 HSD17B1 NCOR2 ZNF366 TRIM68 CYP27B1 CAV1 WNT4
Column: 41598_2025_97163_MOESM1_ESM.xlsx-pathways-Unnamed_16

Genes (11): AR RNF6 HSD17B2 HSPB1 MED1 KCTD6 POLR2E AKT1 CITED4 GRIP1 H2AC6
Column: 41598_2025_97163_MOESM1_ESM.xlsx-pathways-Unnamed_17

Genes (11): HSD17B4 H2BC4 ISL1 SFRP1 ESR1 POLR2F EGFR HEYL PLEKHA1 AREG ZNF366
Column: 41598_2025_97163_MOESM1_ESM.xlsx-pathways-Unnamed_18

Genes (11): H3C13 CCND1 TNRC6B UHMK1 DTYMK CNOT2 FOXP1 SMARCA4 AKR1B15 ESR2 SHH
Column: 41598_2025_97163_MOESM1_ESM.xlsx-pathways-Unnamed_19

Genes (10): EP300 HDAC1 SPP1 TGFA TCF21 RDH8 PAK1 H2AC20 CNOT1 CDKN1B
Column: 41598_2025_97163_MOESM1_ESM.xlsx-pathways-Unnamed_20

Genes (11): PTK2 KDM5D YY1 UFL1 PRMT2 GNB3 HSD17B12 H2BC21 UFM1 EPO SRD5A1
Column: 41598_2025_97163_MOESM1_ESM.xlsx-pathways-Unnamed_21

Genes (11): SRD5A2 SRF MED1 ESR1 STAG2 FOS H2BC13 RBFOX2 DNAJA1 HSD17B11 FOXH1
Column: 41598_2025_97163_MOESM1_ESM.xlsx-pathways-Unnamed_22

Genes (11): AKR1D1 H2AX UFSP2 F7 BCL2 AR WBP2 HBEGF HSD17B14 PIAS2 POLR2C
Column: 41598_2025_97163_MOESM1_ESM.xlsx-pathways-Unnamed_23

Genes (11): RNF14 AXIN1 BTC GPAM RHOA UGT2B7 KANK2 HSD17B7 GNAI2 H2AC7 WBP2
Column: 41598_2025_97163_MOESM1_ESM.xlsx-pathways-Unnamed_24

Genes (11): POLR2I EPGN NCOR1 HSD17B8 SKP2 STRN3 GNB4 H2BC26 GATA3 PDGFRA ARRB2
Column: 41598_2025_97163_MOESM1_ESM.xlsx-pathways-Unnamed_25

Genes (10): NCOR2 GATA6 DDRGK1 H4C3 FOXA1 SRD5A3 STRN SCGB2A1 USF2 UGT1A1
Column: 41598_2025_97163_MOESM1_ESM.xlsx-pathways-Unnamed_26

Genes (10): AKT3 SRC H2AZ2 GBA1 SAFB2 HSD17B6 SCGB2A2 PLEKHA1 H3C12 AR
Column: 41598_2025_97163_MOESM1_ESM.xlsx-pathways-Unnamed_27

Genes (9): BRCA1 STAR NKX3-1 KANK1 MSTN H4C11 ISL1 PIK3R3 SGPL1
Column: 41598_2025_97163_MOESM1_ESM.xlsx-pathways-Unnamed_28

Genes (9): H3C4 CREB1 GATA3 NODAL CNOT2 GHRHR SULT1E1 SCARB1 PAGR1
Column: 41598_2025_97163_MOESM1_ESM.xlsx-pathways-Unnamed_29

Genes (7): FOXO3 PELP1 PAK1 ZBTB7A UBA5 CXCL12 SULT1A1
Column: 41598_2025_97163_MOESM1_ESM.xlsx-pathways-Unnamed_30

Genes (8): UFM1 PIK3CA SMC3 GLI3 KMT2D RWDD1 DHRS11 H2BC12
Column: 41598_2025_97163_MOESM1_ESM.xlsx-pathways-Unnamed_31

Genes (8): POU4F2 EREG PHB1 DDX5 HSD17B8 GSTM3 LBH H3C14
Column: 41598_2025_97163_MOESM1_ESM.xlsx-pathways-Unnamed_32

Genes (8): CCND1 TRIM68 PRMT1 AXIN1 HMOX1 SGPL1 MED1 H2AC18
Column: 41598_2025_97163_MOESM1_ESM.xlsx-pathways-Unnamed_33

Genes (7): ELK1 H3C15 KDM3A RUNX1 PTGES3 APOA1 UFSP2
Column: 41598_2025_97163_MOESM1_ESM.xlsx-pathways-Unnamed_34

Genes (7): GNG13 PMEPA1 TBP TP63 GPAM APOA2 H2BC15
Column: 41598_2025_97163_MOESM1_ESM.xlsx-pathways-Unnamed_35

Genes (7): CBFB RAN H2BC12L GNG11 KAT2B IGFBP2 SAFB
Column: 41598_2025_97163_MOESM1_ESM.xlsx-pathways-Unnamed_36

Genes (7): IL4R SKP2 GNGT1 FOXH1 ATF2 H2AJ RB1
Column: 41598_2025_97163_MOESM1_ESM.xlsx-pathways-Unnamed_37

Genes (7): GNAI1 HDAC1 RNF4 H4C15 DDRGK1 LATS1 KRT19
Column: 41598_2025_97163_MOESM1_ESM.xlsx-pathways-Unnamed_38

Genes (7): H4C14 SRC KRAS NR5A2 LDHA CNOT9 RNF6
Column: 41598_2025_97163_MOESM1_ESM.xlsx-pathways-Unnamed_39

Genes (7): H2AC19 MMP7 SFRP1 BRCA1 CYP7B1 SMAD6 CTSD
Column: 41598_2025_97163_MOESM1_ESM.xlsx-pathways-Unnamed_40

Genes (6): EGF STAG1 TAF7 SMARCA4 H4C12 ARSB
Column: 41598_2025_97163_MOESM1_ESM.xlsx-pathways-Unnamed_41

Genes (6): H2BC14 ESR2 DEFA1B MYB BRCA1 MDM2
Column: 41598_2025_97163_MOESM1_ESM.xlsx-pathways-Unnamed_42

Genes (6): GPAM DDX54 TCF21 MMP14 IGF1R H2BC8
Column: 41598_2025_97163_MOESM1_ESM.xlsx-pathways-Unnamed_43

Genes (6): AGO2 TGFB1I1 PDPK1 H3C8 CITED1 PAGR1
Column: 41598_2025_97163_MOESM1_ESM.xlsx-pathways-Unnamed_44

Genes (6): NCOA3 H2AB1 TNFRSF11B UBE3A AKT1 UBA5
Column: 41598_2025_97163_MOESM1_ESM.xlsx-pathways-Unnamed_45

Genes (6): H2BC11 NCOA4 DHH H2BC6 PIK3R1 KMT2D
Column: 41598_2025_97163_MOESM1_ESM.xlsx-pathways-Unnamed_46

Genes (6): H4C6 GTF2F1 LBH GAL NCOA3 EGFR
Column: 41598_2025_97163_MOESM1_ESM.xlsx-pathways-Unnamed_47

Genes (6): H2BC17 PDGFRB NRIP1 ARID1A MMP3 MED1
Column: 41598_2025_97163_MOESM1_ESM.xlsx-pathways-Unnamed_48

Genes (6): KDM5D H3C6 GHRL FOSB UHMK1 AXIN1
Column: 41598_2025_97163_MOESM1_ESM.xlsx-pathways-Unnamed_49

Genes (6): ZDHHC7 H4C13 SERPINB9 ARID1A RUNX1 CITED1
Column: 41598_2025_97163_MOESM1_ESM.xlsx-pathways-Unnamed_50

Genes (6): AGO3 SHC1 PIAS1 PPARG TP63 H3C11
Column: 41598_2025_97163_MOESM1_ESM.xlsx-pathways-Unnamed_51

Genes (6): GNG3 PLPP1 H2BC9 CBFB BCAS3 PRMT1
Column: 41598_2025_97163_MOESM1_ESM.xlsx-pathways-Unnamed_52

Genes (6): TGFA MAPK1 H3C1 NCOA1 FOXH1 KDM4B
Column: 41598_2025_97163_MOESM1_ESM.xlsx-pathways-Unnamed_53

Genes (6): CCNT1 NOS3 LATS1 FOXH1 PTPRN H4C9
Column: 41598_2025_97163_MOESM1_ESM.xlsx-pathways-Unnamed_54

Genes (6): RARA H2AC14 FOXA1 GNGT2 CCNE1 CNOT9
Column: 41598_2025_97163_MOESM1_ESM.xlsx-pathways-Unnamed_55

Genes (6): TRIP4 JUND H2BC3 PIAS2 GNG8 RBBP5
Column: 41598_2025_97163_MOESM1_ESM.xlsx-pathways-Unnamed_56

Genes (6): GNG4 H4C5 CCND1 RNF14 H3-3B CYP7B1
Column: 41598_2025_97163_MOESM1_ESM.xlsx-pathways-Unnamed_57

Genes (5): BGLAP AGO4 PTK2 H2AC8 NCOR1
Column: 41598_2025_97163_MOESM1_ESM.xlsx-pathways-Unnamed_58

Genes (5): SFRP1 FOS NCOR2 H4C4 CDK9
Column: 41598_2025_97163_MOESM1_ESM.xlsx-pathways-Unnamed_59

Genes (5): H2BC7 SRD5A1 SAFB2 BCL2 MYC
Column: 41598_2025_97163_MOESM1_ESM.xlsx-pathways-Unnamed_60

Genes (5): MUC16 KDM5C BAP1 SETD2 PBRM1
Column: 41598_2025_97163_MOESM2_ESM.docx-0-Gene_Mutated

Paper: PMC12008239
